Source: Rummagene, which extracts columns of genes from supplementary tables. Genes are given as human symbols even where the study used another organism, and not in the table's order.

Genes (7): CD19 CD27 CD38 KIT NCAM1 PTPRC SDC1
Column: v1.xml-Table_I-Immunophenotyping_marker

Paper: PMC5571758
